Paper: PMC4287346
Gene lists read by software from the paper's tables and supplementary files (Rummagene). Names were converted to human gene symbols, whatever the organism studied; row order is not kept.

Column: pgen.1004875.s006.docx-0-Gene_name
Caption: and 14 h after mixing starved cells with different mating types (S3 Fig. and **S2 Table**)  Coefficients for gene expression. The ORC1 gene expression profile was used as a reference to identify other DNA replication and repair genes with statistically significant coefficients for gene expression. Data were obtained from the TFGD database (http://tfgd.ihb.ac.cn/tool/network).(DOCX)  Click here for additional data file
Genes (19): ATR, CDT1, MCM2, MCM3, MCM4, MCM5, MCM6, MCM7, MCM8, MCM9, ORC1, ORC2, PCNA, RAD51, RFC1, RFC2, RFC3, RFC4, RFC5
